Paper: PMC3526061
Source: Rummagene, which extracts columns of genes from supplementary tables. Genes are given as human symbols even where the study used another organism, and not in the table's order.

Column: 291.pdf-4-gene
Genes (10): CDC123, DUSP9, CCNQ, GRK5, CDKN2B, KCNQ1, GLIS3, CDKAL1, HNF1B, RASGRP1
